Source: Rummagene, which extracts columns of genes from supplementary tables. Genes are given as human symbols even where the study used another organism, and not in the table's order.

Genes (8): BIRC3, CDK2, CHUK, GAPDH, IRAK1, MYC, NFKB1, NOD1
Column: v1.xml--Antibody

Genes (7): BIRC3, CDK2, CHUK, IRAK1, MYC, NFKB1, NOD1
Column: v1.xml-Table_1-Symbol

Paper: PMC6245951
